Paper: PMC10552769
Source: Rummagene, which extracts columns of genes from supplementary tables. Genes are given as human symbols even where the study used another organism, and not in the table's order.

Column: ijo-63-4-05556.nxml--Target
Caption: and has described them in various systems. The summary of results is provided in (**Table I**)  Role of miR-181a-5p in different types of cancerWIF-1PTENSRCIN1RECKWnt/β-cateninPLAG1Wnt/β-catenin/E2F5P53ROCK2-MEG2TGF-βRASSF1ARASSF6caprin-1ATP4BATG5Prox1AKTc-MetEgr1ATG7CBLBHMGB1PTEN and MAP2K4KrasCDK1VCAM-1HMGB2E2F7NPM1Snai2KLF6SOCS4KDM5CSLC5A5MIL3KLF15RGS16VEGFTUSC3PHLPP2 and INPP4BPIAS3NDRG2PGRMC1KLF6 and KLF15PRKCDINPP5AGRP78TGFβ1MMP14Smad7SFRP4KLF17PLXNC1TGF R3SIRT1OPNNotch2ABI1RasATMRalAW1F1STAT3HOXA1Hippo-YAPNF-κB
Genes (47): SLC5A5, TUSC3, VEGFA, HMGB2, ROCK2, E2F5, NDRG2, SRCIN1, SFRP4, RGS16, PLAG1, ATM, PTEN, SPP1, KDM5C, MMP14, KLF6, AKT1, CAPRIN1, PIAS3, RECK, INPP5A, RASSF1, ATG5, HOXA1, NPM1, PLXNC1, KLF15, KLF17, PRKCD, TP53, CBLB, HSPA5, CDK1, ABI1, ATG7, SOCS4, WIF1, PGRMC1, SIRT1, PTPN9, ATP4B, HMGB1, MET, STAT3, E2F7, RASSF6
